Paper: PMC5207770
Source: Rummagene, which extracts columns of genes from supplementary tables. Genes are given as human symbols even where the study used another organism, and not in the table's order.

Column: elife-20532-supp1.xlsx-S1H-Gene
Caption: ANOVA test, adjusting for age, sex, disease status, cell components, technical factors, and ethnicity. **Supplementary file 1A**  (A) Methylation principal components and ethnicity and ancestry. (B) Significant associations between ethnicity and methylation. (C) Effect of adding cubic spline ancestry terms to the association between ethnicity and methylation. (D) Effect of adding quadratic and cubic ancestry terms to the association between ethnicity and methylation. (E) Effect of adding genetic principal components 3–10 to the association between ethnicity and methylation. (F) Significant associations between ethnicity and methylation (p<1.6×10–7), and effect of adjustment for ancestry on the association of ethnicity and methylation, excluding participants of ‘Mixed Latino’ ethnicity. (G) Association of ethnicity and methylation in loci previously associated with maternal smoking during pregnancy. (H) Significant associations between ethnicity and methylation loci previously associated with environmental exposures. (I) Significant associations between global ancestry and methylation.DOI: http://dx.doi.org/10.7554/eLife.20532.013
Genes (6): ADCYAP1R1, ZNF121, CASP7, RPS27A, PHTF2, AHRR
